Gene lists read by software from the paper's tables and supplementary files (Rummagene). Names were converted to human gene symbols, whatever the organism studied; row order is not kept.

Genes (10): C12orf57, C2, C3, C4A, C5, C6, C7, C9, PLAC8, SUPT20H
Column: entropy-21-00203.nxml--Sub-Indicators
Caption: was optimized, then each indicator weight was obtained by Equation (3), as shown in **Table 3**  Weights of each index under each simulation random times5C1C2C3C4C5C6C7C8C9C10C11C12C13C14C15

Paper: PMC7514685
